Gene lists read by software from the paper's tables and supplementary files (Rummagene). Names were converted to human gene symbols, whatever the organism studied; row order is not kept.

Genes (7): NQO1, GCLM, GCLC, GSTA2, SOD2, GSTA3, SOD1
Column: main.nxml--Items
Caption: **Table 5**  Effect of dietary pterostilbene supplementation on the expression levels of hepatic antioxidant gene of 21-day-old broilers challenged with diquatCONNRF2HO1NQO1SOD1SOD2GSTA2GSTA3GCLCGCLM

Genes (14): GSTA3, GSTA2, SOD2, GAPDH, NRF1, SIRT1, BCL2, GCLM, NQO1, TFAM, CASP3, ACTB, SOD1, GCLC
Column: mmc1.docx-0-Gene_name1
Caption: Supplemental Table 1

Paper: PMC7597657
